Source: Rummagene, which extracts columns of genes from supplementary tables. Genes are given as human symbols even where the study used another organism, and not in the table's order.

Genes (6): EXOSC1, EXOSC2, EXOSC6, EXOSC8, EXOSC9, MRPL28
Column: ADVS-9999-e78850-s001.pdf-0-Unnamed_0; ADVS-9999-e78850-s001.pdf-1-Passage

Paper: PMC13789569
